Paper: PMC10031198 (part 2 of 2)
Gene lists read by software from the paper's tables and supplementary files (Rummagene). Names were converted to human gene symbols, whatever the organism studied; row order is not kept.

Column: 12967_2023_4058_MOESM3_ESM.xlsx-Sheet1-Unnamed_12
Caption: LV (LV-NF). As a result, 849 DEGs were screened out, 507 were up-expressed and **3**  Additional file 3. Table S3. DEGs (diff1, diff2, diff3, and diff4) from GSE120852
Genes (1056): AASS ABCB6 ABCC5 ABCG1 ABCG2 ABI3BP ABRA ACACB ACADL ACADVL ACAT2 ACE ACP5 ACSM3 ACSS3 ACTA1 ACTA2 ACTG2 ADA2 ADAM11 ADAM23 ADAM8 ADAMTS17 ADAMTSL2 ADAMTSL3 ADAP1 ADAT2 ADCK1 ADD2 ADGRA2 ADGRA3 ADGRD1 ADGRE2 ADGRL3 ADH1C ADM AEBP1 AGAP6 AGRN AIF1L AKAP1 AKAP12 AKAP5 AKNA ALDH18A1 ALOX5AP ALS2CL AMY2B ANGPT2 ANGPTL5 ANKRD1 ANKRD30BL ANKRD33B ANKRD34C ANO1 ANO7 ANOS1 ANTXR1 ANXA1 AOAH AOC3 AP3M2 APLNR APLP1 APOD APOLD1 AQP4 ARHGAP1 ARHGAP15 ARHGAP18 ARHGAP30 ARHGAP9 ARHGDIB ARHGEF26 ARMCX4 ARRDC3 ART3 ART5 ASB15 ASB4 ASIC3 ASIP ASPN ATCAY ATP2A2 ATP2B4 AVIL AVPR1A B3GNT5 B4GALNT3 BACE2 BASP1 BCL11A BCL6B BDKRB2 BEAN1 BEX1 BGN BHLHE40 BICC1 BIN2 BLM BLNK BMP6 BMP7 BOC BOK BRSK1 BST1 BST2 BTG2 BTK BTN3A1 BTN3A3 C12orf60 C16orf89 C1QL1 C1QTNF2 C1QTNF7 C1orf116 C1orf54 C2 C3AR1 C5AR1 C6 C8orf48 CA11 CA14 CA5B CACNA1H CACNB1 CAMKMT CAPS2 CARD16 CASKIN1 CASP4 CASQ1 CASS4 CBS CCDC102B CCDC3 CCDC66 CCDC80 CCL14 CCL5 CCN1 CCN2 CCN4 CCNG2 CCNJL CCSER1 CD109 CD200 CD209 CD300A CD300LG CD37 CD4 CD44 CD48 CD52 CD53 CD74 CD84 CD93 CDC25A CDCA7L CDH11 CDH6 CDKN2B CECR2 CEL CENATAC CENPP CENPV CES1 CES2 CFAP263 CFAP77 CFB CHDH CHGB CHL1 CHRDL1 CHRM3 CHST11 CHST15 CHST6 CHST9 CHSY3 CIMAP1B CIMAP3 CKLF CKM CLBA1 CLCNKB CLEC10A CLEC1A CLEC2D CLEC4E CLMP CMKLR1 CMKLR2 CMTM5 CNTN4 COL12A1 COL14A1 COL15A1 COL18A1 COL1A1 COL1A2 COL27A1 COL3A1 COL5A1 COL5A2 COL7A1 COL8A1 COL8A2 COLEC12 COLGALT2 COMP COQ8A CORO1A COX17 CPA3 CPAMD8 CPE CPEB1 CPXM2 CR1 CREB5 CRIP1 CRISPLD1 CRMP1 CRPPA CRY1 CRYM CSDC2 CSF1R CSF2RB CSF3R CSRNP1 CSRP3 CSTA CTNNBIP1 CTSK CTSO CTSS CX3CL1 CXCL12 CXCL16 CXCR2 CXCR4 CYBA CYBB CYP11A1 CYP1B1 CYP2E1 CYP2J2 CYP39A1 CYP4B1 CYP7B1 CYRIA CYS1 CYTIP DAB2 DACT1 DAPK1 DAPK2 DDIAS DDIT4 DGKE DHRS7C DHX35 DIO2 DLL4 DMRTA1 DNAAF3 DNAH3 DNAJC5G DNHD1 DOCK10 DOCK11 DOCK2 DOCK8 DOK3 DPT DPYSL3 DRC10 DSC1 DSG1 DTX4 DUOX2 DUSP15 DUSP6 DXO DYNLT5 ECHDC3 ECM2 ECRG4 ECT2L EDA2R EDARADD EDIL3 EEF1A1 EEIG2 EFHC2 EGF EGLN3 EGR1 EGR2 EGR3 ELMO3 ELOVL7 EMC6 EML4 EML5 ENPP2 EPB41L3 EPHA3 EPHB6 EPSTI1 ERICH5 ESR1 ETNK2 ETV1 ETV5 EVI2A EVI2B EXOC6B EXPH5 EXT1 F2R F2RL1 F2RL2 F3 FADS2 FAM107B FAM124B FAM131C FAM184B FAM222A FAM43B FAM81B FAP FASTKD3 FBN1 FBN2 FBXL8 FBXO41 FBXO46 FCGR2A FCGR2B FCN3 FERMT1 FGFBP2 FGL2 FHL2 FHL5 FILIP1L FKBP1B FLRT2 FLT3 FMOD FN1 FNBP4 FNDC1 FOLR2 FOS FOSB FOXC2 FPR1 FPR3 FRAS1 FREM1 FRZB FSCN1 FUT4 FYB1 GABBR1 GABRD GADD45G GALNT15 GAS7 GATA3 GBP5 GCHFR GCNT1 GFRA2 GGT7 GIMAP2 GIPR GK5 GLDN GLIPR1 GLP1R GLT8D2 GNB4 GNG2 GNMT GOLGA8A GPA33 GPBAR1 GPLD1 GPR132 GPR17 GPR176 GPR180 GPR183 GPR20 GPR27 GPR34 GPX3 GRB14 GRIK3 GRK3 GRK4 GSDMB GSTM3 GSTM5 GTF2IRD1 GTF2IRD2 H2AJ HAAO HADHB HAGHL HAPLN2 HCST HEATR6 HELB HES2 HFE HFM1 HIF3A HLA-B HLA-DMA HLA-DMB HLA-DPA1 HLA-DPB1 HLA-DQA1 HLA-DRA HLA-DRB5 HMCN1 HMGN2 HMOX2 HNMT HPR HROB HSBP1L1 HSP90B1 HSPA4L HSPB6 HTRA1 ICOSLG IFI44 IFI44L IFIT3 IFITM10 IFNLR1 IGF1 IGF2 IGFBP3 IGSF11 IGSF6 IKZF1 IL17D IL18RAP IL1RAPL1 IL2RA IL2RG IL32 IL33 IL33R IMPA2 INPP4B INPP5D INSYN1 IQGAP2 IRF8 IRS1 ISLR ITGA4 ITGAM ITGAX ITGB2 ITGBL1 ITIH5 ITPKC IZUMO4 JAK2 JAKMIP3 JAM2 JCAD JCHAIN JPH1 JUNB KAZALD1 KBTBD13 KCNA6 KCND3 KCNE4 KCNIP2 KCNJ11 KCNJ4 KCNK1 KCNK13 KCNK6 KCNMA1 KCNN3 KCNS3 KCTD12 KDELR3 KHK KIAA0825 KIF13A KIF21B KIFC2 KLHL13 KLHL17 KLHL32 KLHL6 KMT5C KY KYAT1 LAD1 LAPTM5 LAYN LCN6 LCP1 LCP2 LEFTY2 LENG9 LGALS9 LGR6 LILRA5 LILRB2 LITAF LMTK3 LOX LOXL2 LPAR2 LPAR3 LPAR5 LRRC17 LRRC25 LRRC66 LRRC70 LRRC8C LRRC8E LRTM3 LSAMP LSP1 LST1 LTBP2 LTF LUM LURAP1L LY86 LYN LYZ MAB21L3 MAFB MAFK MALL MAMDC4 MAN2A1 MANEAL MAP4 MAP6D1 MAPK10 MAPK8IP2 MARK3 MASP1 MASP2 MATCAP1 MBOAT1 MCAM MCL1 MCTP1 MCTP2 MDK MESP1 MEST MFAP4 MFAP5 MGAT3 MGLL MGP MID1 MINDY4 MLF1 MME MMP25 MNDA MOB3B MOG MOXD1 MPEG1 MPP3 MPST MRC2 MRO MROH6 MS4A2 MS4A7 MSR1 MSS51 MST1R MT3 MTUS2 MX1 MX2 MXD1 MXRA5 MXRA8 MYBL1 MYBPC1 MYC MYH10 MYH15 MYH3 MYH6 MYH7B MYO19 MYO1D MYO1E MYO1F MYO1G MYO7B MYOT NAAA NAP1L3 NCEH1 NCF1 NCF2 NCS1 NECTIN1 NEIL1 NEK6 NETO2 NFAM1 NFXL1 NGF NHSL2 NINJ2 NLGN3 NLRP3 NMRAL1 NOTCH3 NOX4 NOXA1 NPPA NPPB NPR3 NQO1 NRK NRP2 NRTN NRXN2 NSG1 NT5DC2 NT5E NTF3 NTM NTRK2 NUDT8 NUP62CL OAS1 OAS2 OAS3 OASL OBSL1 OCIAD2 ODC1 OGDHL OGFRL1 OGN OLFML1 OLFML2B OMD OPLAH OPRL1 ORC6 OTULINL P2RX7 P2RY2 P3H2 PALLD PANK1 PAQR5 PARP6 PATL2 PCDH12 PCDH19 PCNT PCNX2 PCOLCE PCP4 PCSK5 PDE11A PDE4B PDE5A PDE8B PDK1 PDK4 PDLIM3 PDZRN3 PELI1 PHACTR3 PHF7 PHKA2 PHKG2 PHLDA1 PHYHD1 PI16 PIDD1 PIGL PIK3CG PIK3R6 PKDCC PLA2G4F PLAC9 PLAG1 PLAGL1 PLAT PLAU PLAUR PLBD1 PLCE1 PLCG2 PLEKHG4B PLEKHH1 PLEKHO2 PLIN2 PLIN5 PLLP PLP1 PLPPR4 PLSCR4 PLVAP PLXDC1 PLXDC2 PLXNB1 PLXNC1 PM20D1 PNMA3 PNMA8B PNMT PNPLA7 PODNL1 PODXL2 POR POSTN PPARGC1B PPEF2 PPL PPP1R1A PPP1R3C PPP1R3E PRDM1 PRDM16 PRDX6 PRELID2 PREX2 PRG4 PRIMA1 PRKCA PRKCB PRLR PROM1 PROS1 PSPH PTGDR2 PTGFRN PTGS1 PTH1R PTN PTPRC PTPRCAP PTPRF PTPRN2 PTPRU PTX3 PXDN PYGL PYGM QPCT QRICH2 RAB11FIP1 RAC2 RAP2B RAPGEFL1 RASD1 RASGRP4 RASL10B RASSF2 REC8 REV1 RFESD RGL3 RGL4 RGS1 RGS2 RGS9BP RHNO1 RIN3 RIPOR2 RIPOR3 RLIG1 RNASE6 RNASET2 RND2 RND3 RNF157 RORC RRAD RSKR RTL9 RTN1 RUNX1 RUNX3 S100A8 S1PR3 SACK1F SAMD9 SAMSN1 SBK3 SCARA3 SCN2B SCN4A SCN4B SCNN1D SCRG1 SCUBE2 SCUBE3 SDSL SEC16B SEL1L3 SELENBP1 SELP SELPLG SEMA4B SEMA5B SEMA7A SERP2 SERPINA1 SERPINA3 SERPINA5 SERPINE2 SERPINH1 SETD6 SFTPB SGPP2 SH3BGRL SH3RF2 SHB SHC4 SHISA3 SHROOM2 SIDT1 SIRT4 SKAP2 SLA SLAMF8 SLC16A2 SLC16A6 SLC22A5 SLC25A18 SLC25A27 SLC25A34 SLC25A36 SLC25A42 SLC26A9 SLC29A2 SLC2A3 SLC30A3 SLC35F2 SLC36A2 SLC39A8 SLC40A1 SLC45A1 SLC6A1 SLC6A16 SLC7A6 SLCO2B1 SLCO5A1 SLN SMAP2 SMOC2 SNAI3 SNAP91 SNAPC4 SNCAIP SNTB1 SNX10 SNX22 SNX7 SOCS1 SOCS2 SOD3 SORBS2 SORCS1 SORCS2 SORL1 SOX17 SPACA6 SPAG8 SPARC SPATA18 SPATA24 SPRY1 SRCIN1 SRGN SRRM4 SSC5D SSPN ST7 ST8SIA2 ST8SIA4 STARD10 STAT4 STC1 STEAP3 STK17B STK36 STMN3 STON2 SULF1 SUSD4 SYK SYN2 SYT13 SYT17 SYTL2 TAF1C TAGAP TANC2 TAS1R3 TBX3 TC2N TCAP TCEAL7 TCF21 TDRD6 TECTA TENM1 TENT5C TGFB1 TGFB2 TGFBI THBS2 THBS4 THEMIS2 THNSL2 THOC1 THSD7A THUMPD2 THY1 TIFA TIMP2 TIPARP TK1 TKTL1 TLL1 TLL2 TLR2 TLR5 TMCC3 TMEM107 TMEM119 TMEM132B TMEM198 TMEM231 TMEM268 TMEM42 TMT1B TMX4 TNC TNFAIP3 TNFRSF10D TNFRSF21 TNFSF13B TNFSF4 TNK1 TNNT3 TP53I3 TPBG TPO TPPP3 TREM1 TRIB1 TRIL TRIM22 TRIT1 TRMU TRPC6 TRPM2 TRPM7 TSHZ2 TSLP TSPAN1 TSPAN11 TSPAN9 TSPYL2 TSSK3 TST TTC12 TTC32 TTC39B TTLL7 TUBA3D TUBA3E TXNRD3 TYROBP UBE2L6 UCN UCP3 UNC5B USP31 USP54 UVSSA VANGL2 VAV3 VCAN VEGFC VEGFD VIM VIPR2 VIT VNN1 VNN2 VTN VWCE WDFY4 WDR45 WDR76 WDR97 WEE1 WNT6 WNT9A XPO4 ZC3H12D ZDHHC13 ZFP36 ZFX ZNF208 ZNF345 ZNF485 ZNF491 ZNF536 ZNF541 ZNF669 ZNF682 ZNF714 ZNG1A ZSCAN5A

Column: 12967_2023_4058_MOESM2_ESM.xlsx-Sheet1-Table_S2_DEGs_from_GSE150392
Caption: In GSE15039**2**  Additional file 2. Table S2. DEGs from GSE150392
Genes (165): ACTC1 ADHFE1 ADPRHL1 AIF1L ALAS2 ALDOC ANGPTL4 ANKRD33B AOC3 ATF3 BAAT BCL6 BHLHE41 BIRC3 CA9 CABP5 CALN1 CCDC87 CCL7 CCNL1 CCNP CD36 CD83 CDCA8 CHD2 CKAP2L CKMT2 CPNE5 CREBRF CSF1 CSRNP1 CXCL1 CXCL2 CXCL3 CXCR1 CYP1B1 DHFR DLGAP5 DUSP1 DUSP4 DUSP6 ENPP5 EPHX2 FAM47E FBXL22 FERMT3 FGF12 FOS FOSB FOSL1 FPGT FRMD3 GABRA4 GALNT15 GDF15 GFPT2 GINS2 GPD1 H2BC18 HAS1 HAS2 HLF HR HRC HSPB7 ICAM1 IL11 IL1B INHBA IRF1 IRF8 KCNIP2 LDB3 LDHD LEFTY2 LMOD2 LOXL3 LRRC10 MAFF MAP3K8 MB MCM5 MEDAG MICB MLIP MRC1 MX1 MYCT1 MYL2 MYL4 MYL7 MYRFL NDC80 NFATC2 NFKB2 NFKBIA NFKBIZ NPC1L1 NPIPB6 NR1D1 NR4A1 NR4A2 NR4A3 NREP NT5E NUAK2 OAS3 OOSP3 OSM PAPPA PBK PCDH15 PCK1 PER1 PER2 PGAM2 PKIA PLA2G4A PLCB2 PPP1R15A PRIMA1 PTGS2 PTPRN PTX3 PYY RAB9B RAD51AP1 RFLNA RXRG SELENOP SERPINE1 SFRP5 SGK1 SIX4 SLC12A8 SLC2A5 SLC2A9 SLC35D3 SMCO1 SMIM41 SNAI1 SOX17 SPDYA SPHK1 SPINT1 SPOCD1 SPSB4 SQSTM1 SUCNR1 SYNPO2L TAF4B TCAP TGIF2-RAB5IF TGM3 TMEM200A TMOD1 TNFAIP3 TNNC1 TNNI1 TNNT2 UGCG VEGFC WNK4 ZBTB2 ZC3H12A

Column: 12967_2023_4058_MOESM2_ESM.xlsx-Sheet1-Unnamed_3
Caption: In GSE15039**2**  Additional file 2. Table S2. DEGs from GSE150392
Genes (158): ACAT1 ACHE ACSM5 ACTA1 ADAM32 ADGRE5 AMIGO2 AMT ANKRD63 ANKS4B ANXA10 APOBEC2 ARSI ASPHD2 ATPAF1 BHLHE40 BIRC5 BMPR1B BNIP5 C14orf180 C3AR1 CA12 CASQ1 CASS4 CCDC34 CD44 CDC45 CDH16 CDH6 CDK1 CENPU CEP55 CFAP43 CHD1 CIART CLDN14 CLDND2 CLK4 CLYBL COL9A1 CORIN CORO6 CPA2 CPA4 CPM CPVL CRABP2 CSF2RB CSRP3 DEPDC1 DOK2 DRAM1 ELF3 EPN3 F2RL1 FABP3 FOXL1 FPGT-TNNI3K FSD2 G0S2 GAL3ST1 GALNT12 GATA3 GPBP1 GPX3 GREM1 H2BC8 HADH HAPLN3 HFE HJURP HMGB2 HMGCLL1 HRH1 HSPB3 IFRD1 IL33 INKA2 IRAK2 IRF7 ISG20 ITGB1BP2 JUNB KCNAB1 KIF20A KLF10 LSMEM1 MALL MOG MSS51 MTERF2 MVP MYZAP NAP1L2 NBPF10 NBPF14 NCAPH NCF1 NCF2 NEBL NES NFKBID NPIPB9 NPPA NR6A1 NRG3 OAS1 ODAM OIP5 OVGP1 PDE10A PDK4 PHACTR1 PLAUR PMEL PTAFR PXT1 RAB27B RBM38 REC114 RGS4 RPE65 RRM2 RSRC2 SCHIP1 SERPINB8 SGPP2 SH3BGR SKIL SLC19A2 SLC20A1 SLC27A6 SMOX SMPX SORBS1 SPACDR SPRED3 SSUH2 STC1 STC2 TET3 TG TM4SF1 TMEM240 TMEM255B TMEM71 TMT1B TNFRSF1B TNMD TNNI3 TRH TRIM38 TRIM54 TROAP TRPV2 TSNAXIP1 TSPAN32 ZWINT

Column: 12967_2023_4058_MOESM2_ESM.xlsx-Sheet1-Unnamed_6
Caption: In GSE15039**2**  Additional file 2. Table S2. DEGs from GSE150392
Genes (149): ACTBL2 ACVR1C AGTR1 ANKEF1 AQP10 ARRDC2 ARRDC3 ASF1B ATP10A AURKB BCAR3 C1QL1 CARD6 CASQ2 CCNB2 CDCA5 CDCP1 CDKL4 CENPM COL21A1 CRLF1 CRY1 CXCL8 DECR1 DES DIRAS3 DOK5 DOK7 DTX3L EGR2 EMC10 EMP1 FAM133A FERMT1 FMO4 FPR3 FXYD1 GADD45B GNG7 GOLGA7B GPC5 GPR37L1 GPR87 GRB7 GRHL1 GRIP2 HCN4 HFM1 HHATL HIVEP1 HLA-E HOPX HRH2 HSPA6 ICA1 IFI44L IL33R IL6 INSYN2B INTS6 IP6K3 IQCJ KCNG1 KCNN1 KIF22 KLF4 KLF5 LCN12 LDB2 LIF LMO2 LSMEM2 MLKL MTURN MTUS2 MYL9 MYO10 NAP1L3 NBPF19 NECTIN1 NFE2 NHS NME5 NPTX2 NUF2 NXPE2 OAS2 PCSK9 PDCD1LG2 PDE7A PDZD2 PFKFB4 PLAC1 PLPP7 PPP1R14C PPP1R1A PRC1 PRSS16 PTGES3L PTGIS RAPGEF2 RCSD1 RELB RGN RGS18 SBNO2 SELE SERPINB2 SFRP2 SGO1 SH2B3 SLC1A7 SLC25A25 SLC2A3 SLC30A3 SLC38A3 SLC43A3 SLC5A12 SLC5A3 SP100 SPC24 SPC25 SRGN SRPK3 SSTR1 TECRL TESC TFPI2 TIGD3 TLE1 TMED7-TICAM2 TMEM119 TMEM144 TMEM158 TMEM236 TMEM87B TNFAIP2 TOX2 TPBG TRAF1 TRDN UBASH3B UBE2E1 ULBP2 VIPR1 VSTM2L YPEL1 ZBTB21 ZNF296

Column: 12967_2023_4058_MOESM2_ESM.xlsx-Sheet1-Unnamed_9
Caption: In GSE15039**2**  Additional file 2. Table S2. DEGs from GSE150392
Genes (127): ACOT1 ADCY7 ALLC ANO9 APLN APOL6 ARHGEF28 ART4 ASB2 ASPG BICDL2 BMP6 BTN3A1 C11orf21 C11orf52 C1QTNF1 CACTIN CAMK2A CAV3 CCL2 CD14 CDC20 CDC6 CDKN3 CFAP45 COX6A2 CRIP2 CRYM CTSK CXCL14 CYP1A1 DBP DKKL1 DMAC1 DPYS DTL EFCAB7 EGFL6 ELAVL2 EPHA2 ETV4 FITM1 FNDC11 FNIP2 FOXN2 FUT1 GABRR2 GCM1 GJD2 GPR22 GUCY1A1 HAND2 HCRTR2 HELZ2 HHEX HMGN2 HOXA5 HPGDS HS6ST2 IFIT3 IL15RA IPMK KCNJ6 KCNS1 KIF2C KLF9 KLHDC9 KY LGALS3 LIAT1 LOX LOXL2 MANEAL MARCHF11 MT3 MYO3A NEK2 NSMCE4A NTF4 NUDT7 PARP1 PARP10 PCDH17 PCDH8 PCDHB13 PCLAF PDE1A PDE6B PIGA PKD1L3 PLCXD3 PLD6 PLOD2 PMAIP1 PPP1R1C PPP1R3C PRR5L PTBP3 RMI2 SAMD3 SAMHD1 SELPLG SERPINE2 SGK2 SH3RF1 SHCBP1 SHOC1 SLC22A3 SLC26A9 SLC2A8 SLC38A5 SLC6A2 SNAPC1 SPRED1 SUSD2 SUSD3 SUSD4 TFR2 THY1 TMEM163 TMEM97 TMSB15A UBE2T VSNL1 WNT7B ZPLD1 ZSWIM4

Column: 12967_2023_4058_MOESM2_ESM.xlsx-Sheet1-Unnamed_12
Caption: In GSE15039**2**  Additional file 2. Table S2. DEGs from GSE150392
Genes (128): AADAC ABCB1 ACOT2 ADM2 ADM5 ANAPC16 APCDD1L APOL3 ASIC4 ASIP ATP5MC3 ATP6V1G2 BCL3 C11orf71 CD68 CDC14A CDCA3 CDK5R1 CEND1 CFB CHCHD10 CLCF1 CLIC5 CLMB COX7C CSPG5 CXCL6 CXCR4 DDIT3 DHRS11 DHRS7C DHX58 DKK4 DLX2 DRD1 EMILIN1 EMP2 EPHB1 FAM111B FOXM1 GBP3 GCH1 GPR176 GPR183 GPR27 GTSE1 GUCY2F H2BC6 HAND1 HAP1 HIVEP2 HPGD HPR HSD11B2 HSPB1 IDNK IFI44 IFITM1 IFTAP IL12A IL1R1 IL4I1 ISM2 ITGA4 ITGA5 ITGAM JUN KLHL3 KRTAP4-8 L1CAM LEMD1 LINGO2 LIPG LRRCC1 MAOB MYCL NBPF26 NEDD9 NEIL3 NHLH1 NKAIN4 NME9 NOCT NOD2 NPIPB11 NUSAP1 OSMR PIWIL4 PLG POLE2 PTGER4 PTGES RASGRF2 RELT REXO5 RGS17 RLF ROGDI SAA1 SACK1G SCN2B SELENOW SH3RF2 SLC7A5 SLC9A7 SLCO2A1 SMIM5 SORCS3 SPX STARD13 TBC1D2 TBX20 TGFBI TK1 TLR4 TMEM141 TMEM229A TNC TNFSF4 TNFSF9 TOP2A TRIM14 TRIM22 TYRP1 UBE2U ULK4 UPK1B ZPBP2

Column: 12967_2023_4058_MOESM2_ESM.xlsx-Sheet1-Unnamed_15
Caption: In GSE15039**2**  Additional file 2. Table S2. DEGs from GSE150392
Genes (122): ACADSB ADCYAP1 AHRR AMN ANKRD1 AOC2 ASB5 ATP5PF ATP8B1 ATP8B4 BAIAP2L2 C10orf71 C19orf73 C1orf105 CAPS CAVIN3 CCDC17 CCL20 CCL5 CDC42EP2 CDH1 CDT1 CFAP299 CFAP77 CMPK2 COL5A3 CRYAB CTSS DHH DNAAF3 DNAAF4 DNAJC28 DUSP16 EDEM1 EGR1 ERRFI1 EVC2 FBXO15 FGF7 FN3K GDF9 GJA5 GPR83 GPT H4C2 H4C3 HES1 HSD17B8 HTR7 HYDIN IFIT2 IFNL1 IL20RA INHBE IPCEF1 ISG15 KCND2 LDLRAD2 LGALS9 LPAR3 LRRC66 LRRC69 LYG1 MAPK13 MAT1A MBNL2 MCOLN2 MCTP2 MMP15 MMP9 MRPS28 MXD1 NDUFB1 NDUFS6 NEFM NINJ2 NIPSNAP3B NMRK2 NPFFR2 NPIPB15 OR51E1 OSBPL10 PCDH19 PHOSPHO2 PHOX2A PIK3CD PIMREG PLK4 PRADC1 PRIM1 PRRG3 PTGS1 PTPRQ RBM47 RCVRN RD3L REM2 RXFP1 SAMD15 SAMD9 SBSN SGCA SLC16A14 SLC39A12 SLC4A9 SLC5A1 SLC6A12 SLFN11 SMIM1 SULT1A2 TAFA2 TAGLN3 TAP1 TLDC2 TNFRSF10B TRIM25 TXNDC5 USP18 YBX2 ZBTB10 ZMYND10 ZNF844

Column: 12967_2023_4058_MOESM2_ESM.xlsx-Sheet1-Unnamed_18
Caption: In GSE15039**2**  Additional file 2. Table S2. DEGs from GSE150392
Genes (119): AARD ACE2 ADCY10 ADCY5 ALDH8A1 ALOXE3 ANGPTL7 ANKRD2 APOL1 ARHGAP20 BAIAP2L1 BRINP2 BST2 C16orf86 C2CD4A CARD11 CCKAR CCR7 CDCA7 CELSR3 CENPH CFAP47 CFAP68 CHST8 CNFN CNTF COX6C COX7B CRYZL2P-SEC16B CTF1 DAND5 DERL3 DGKK DPP10 EML5 EXO1 FUT6 GAD1 GPR84 GRHL3 GSG1 GTF2A1L H2AC20 ICAM5 IFI6 IFIH1 IGSF5 IL12RB2 IL17B IL24 IMMP1L KCNQ2 KIAA0319 KRT79 KRT81 LRIG3 LYPD6 LYRM9 MDH1B MINAR1 NALCN NALF2 NCAN NFKB1 NIM1K NPTX1 NRGN NT5C1B OASL OR7E24 PCDHA13 PCDHB7 PCSK2 PDZK1 PEBP4 PFKFB3 PGA3 PHACTR3 PHLDA2 PNMT PRSS37 RBM15 RBM44 REELD1 RGS16 RIGI RPL3L RSAD2 SAMD9L SEL1L3 SKA3 SLC15A2 SLC22A1 SLC38A2 SLC8A1 SMCO2 SMYD1 SPAG8 STEAP1 STIMATE-MUSTN1 STXBP5 SYCE1L SYNJ2BP-COX16 TACSTD2 TAS1R3 TENT5C TMEM156 TMEM225B TPO TTC29 TTC36 TYMP UBE2C USH1C VWC2 WDR49 ZNF317 ZNF335 ZNF474

Column: 12967_2023_4058_MOESM2_ESM.xlsx-Sheet1-Unnamed_21
Caption: In GSE15039**2**  Additional file 2. Table S2. DEGs from GSE150392
Genes (119): ADAMTS1 ADH1B ALDH1A3 ANLN ARHGAP33 ARID3B ATP2A3 BACH1 BCL2A1 BIK BLM BNC1 BRPF1 C21orf58 C2orf15 C9orf152 CACNG4 CALCR CCL26 CD101 CDKN2C CGN CH25H CHST15 CHURC1-FNTB CIDEC CIMAP1C CRIP1 CUL4B CYP19A1 DIRAS2 DPP4 ESCO2 ESPNL FABP4 FGFR3 FRMD6 GAL GALNT16 GALNT3 GBP5 GOLGA8N GON7 GPR156 H2BC5 H2BC7 HMGN5 IL7R KCNG3 KLF11 KLHL40 LRIT3 LRRC53 LY75 LYNX1-SLURP2 MAP7D2 MFAP3L MMP17 MORN2 MX2 NHLRC4 NMU NSG2 OMA1 OR13A1 PACRG PARP14 PARP9 PCP4L1 PDE4C PDGFRA PHETA2 PHYHD1 PLB1 PLEKHG6 PLEKHH1 PLIN5 PNCK PPP4R4 PRSS53 PTGFR RINL RLN2 RPA3 RPS6KL1 SEC24A SECTM1 SIX2 SLC15A3 SLC16A4 SLC25A21 SLC35F4 SLC5A5 SMURF1 SPATA31G1 SPHKAP SPINK5 STPG4 SULF1 SYT2 TBC1D2B TBX21 THBS1 THSD1 TMEM272 TMEM52B TMPRSS6 TNFRSF9 TRAPPC6A TREM1 TRIM9 TSPAN19 TSTD1 VWDE WNK2 XPO6 ZBTB11 ZNF175 ZYG11A
